Paper: PMC12749961
Gene lists read by software from the paper's tables and supplementary files (Rummagene). Names were converted to human gene symbols, whatever the organism studied; row order is not kept.

Column: 41421_2025_848_MOESM1_ESM.pdf-41-LYVES1100A9
Genes (12): BRCA1, CDH5, CTSW, DERL3, LYVE1, MKI67, MMRN1, MZB1, PECAM1, PGR, PRLR, RGS5

Column: 41421_2025_848_MOESM1_ESM.pdf-42-SAA1
Genes (6): ACKR1, DAAM1, ESM1, FABP4, KRT7, THBS1

Column: 41421_2025_848_MOESM1_ESM.pdf-43-PRDX6
Genes (5): ADAMTS9, EDNRB, PTPRC, RGS5, TRB

Column: 41421_2025_848_MOESM1_ESM.pdf-44-CSN2
Genes (9): AIF1, C1QA, CFD, CST3, DCN, GPR183, IGLL1, JCHAIN, MZB1

Column: 41421_2025_848_MOESM1_ESM.pdf-45-COL3A1
Genes (6): CENPF, COL6A1, DUT, LYVE1, SMC2, TOP2A

Column: 41421_2025_848_MOESM1_ESM.pdf-48-SOX6
Genes (19): ABCD2, CDCA2, CENPE, CREB5, CTNND2, DCLK2, DRC4, ENC1, EPHB4, FOXQ1, KIFC3, KRT15, LGR5, NFE2L3, PHLDA1, RBP1, SEMA4D, SOX9, UCHL1

Column: 41421_2025_848_MOESM1_ESM.pdf-49-CD44_1_5
Genes (16): AKAP6, CCDC102A, COL1A1, DDR1, EPHA2, FGD1, IQGAP3, NKD1, PREX1, RARB, RARG, RHOBTB1, SATB1, TNFRSF11B, VANGL1, ZNF703

Column: 41421_2025_848_MOESM2_ESM.xlsx-Dataset_S2-RR-associated_genes
Genes (187): A4GALT, ABCD2, ABCD3, ABHD5, ADA, ADCY7, ADGRB2, AKAP6, AKR1B1, ALOX5AP, ANO4, ANTXR1, APOE, ARHGAP32, ARHGEF19, ARHGEF28, ARL10, ARL4C, ATP1B1, ATP2A3, AUTS2, B4GALT4, BARX2, BCAS1, BCL2L14, BFSP1, BFSP2, BOC, BTG1, CAPG, CARHSP1, CCDC102A, CD247, CD44, CDCA2, CDH20, CDK19, CENPE, CFAP54, COCH, COL11A1, COL1A1, COL2A1, CREB5, CSF1, CTNND2, CWH43, DCLK2, DDR1, DHDH, DMRTA1, DOCK5, DRC4, DTNBP1, EDN1, EGR2, ENC1, ENTPD3, EPHA2, EPHB1, EPHB4, ERRFI1, ESRRB, F3, FAM171A2, FAT1, FGD1, FGFR2, FNBP1, FOSB, FOXQ1, FRMD6, FRMD8, FZD1, FZD7, GABRP, GCNT1, GLDN, GPD2, HES1, HNMT, HPS1, HS3ST1, INPP5D, IPCEF1, IQGAP3, IRF1, IRX4, ITGB6, ITGB8, KANK1, KANK4, KCNK2, KCTD17, KIAA1217, KIAA1755, KIF2C, KIFC3, KRT15, KSR1, LGR5, LMNTD1, LPAR3, LTF, LURAP1L, LYPD6B, MAP1S, MAT2B, MCM3, MCM5, MDGA1, MLLT3, MNS1, MPHOSPH6, MYBPH, NAA40, NAV1, NAV2, NCALD, NEFM, NEIL2, NFASC, NFE2L3, NKD1, PADI2, PHLDA1, PI15, PIK3IP1, PIP4K2A, PJA1, PKDCC, PLB1, PLEKHA7, PLOD1, PNMT, PPARGC1A, PREX1, QDPR, RALGAPA2, RARB, RARG, RBP1, RHOBTB1, RIMBP2, RNF150, RUNX1, S100B, SATB1, SCARA3, SEMA4D, SESN3, SHISA9, SIK2, SLC12A3, SLC16A3, SLC24A3, SORCS1, SOX6, SOX9, SPATS2L, SPHKAP, STAR, STXBP6, SYNPO, TBC1D19, TCEA3, TCIM, TDP1, TGFB2, TGFBI, TGIF1, THRSP, TK1, TNFRSF11B, TRABD2B, TTLL1, TUBB2B, UCHL1, UGT8, VANGL1, WDR17, WNT4, ZFP36L2, ZNF362, ZNF462, ZNF703, ZSWIM6

Column: 41421_2025_848_MOESM2_ESM.xlsx-Dataset_S5-Gene
Genes (1827): A2M, AASDHPPT, ABCA1, ABCA6, ABCC9, ABCD3, ABCG2, ABHD3, ABI3BP, ABL1, ACAA2, ACAP2, ACAT1, ACKR1, ACO1, ACP5, ACSL4, ACTG1, ACTG2, ACTN1, ACTN4, ACTR2, ACTR3, ADAM12, ADAM28, ADAM9, ADAMTS1, ADAMTS4, ADAMTS5, ADAMTS9, ADD1, ADD3, ADGRF5, ADGRL2, ADGRL4, ADIRF, AEBP1, AFAP1, AFF4, AFTPH, AGL, AHCTF1, AHI1, AHNAK, AHR, AIF1, AIG1, AIMP2, AK1, AKAP11, AKAP12, AKAP13, AKAP9, AKIRIN2, AKR1A1, ALAS1, ALCAM, ALDH1A1, ALDH1A3, ALPK3, AMDHD2, AMOTL1, ANGPT1, ANGPT2, ANGPTL2, ANGPTL4, ANK2, ANKIB1, ANKRD12, ANKRD13A, ANKRD2, ANLN, ANO6, ANTKMT, ANXA1, ANXA3, ANXA4, ANXA8, APBB1IP, APLP2, APOD, APOE, APOLD1, APP, ARAP2, ARCN1, AREG, ARFGEF1, ARGLU1, ARHGAP10, ARHGAP11A, ARHGAP12, ARHGAP18, ARHGAP21, ARHGAP24, ARHGAP25, ARHGAP28, ARHGAP29, ARHGAP31, ARHGAP32, ARHGAP42, ARHGAP5, ARHGAP9, ARHGEF12, ARHGEF38, ARID4A, ARID4B, ARID5B, ARL13B, ARL4A, ARL4C, ARL5A, ARL6IP5, ARL8B, ARPC1B, ARRDC3, ARSA, ARSI, ARSK, ART3, ASAH1, ASH1L, ASL, ASPH, ASPN, ASRGL1, ATAD5, ATF3, ATF4, ATF6, ATL2, ATP10D, ATP11B, ATP11C, ATP13A3, ATP1A1, ATP1B1, ATP2B1, ATP5F1B, ATP5F1C, ATP5IF1, ATP6V0A1, ATP6V0B, ATP6V1B2, ATP8A1, ATP8B1, ATP8B4, ATXN2, ATXN7L3B, AURKA, AVPR1A, BACH1, BAG2, BAG3, BAIAP2L1, BASP1, BAZ1A, BCL10, BCL2A1, BCL7C, BEND5, BGN, BHLHE40, BHLHE41, BICC1, BIN1, BMP2, BMP4, BMP5, BRCA1, BRCA2, BRD10, BRD2, BRIX1, BRMS1L, BTBD8, BTG1, BUB1B, BUD23, BZW2, C12orf57, C1QA, C1QB, C1QC, C1QTNF7, C1R, C1S, C4A, C5orf15, C7, C9, CA11, CA8, CACYBP, CADM1, CALCOCO2, CALCRL, CALD1, CAMK2D, CANX, CAPG, CAPN2, CAPSL, CAPZA2, CARD6, CARD9, CASP8, CASP8AP2, CAST, CAV1, CAVIN2, CAVIN3, CBLB, CCDC112, CCDC117, CCDC174, CCDC186, CCDC34, CCDC39, CCDC68, CCDC80, CCDC85B, CCDC88A, CCDC88C, CCDC91, CCDC93, CCL14, CCL2, CCL21, CCL26, CCL5, CCL8, CCN1, CCN2, CCN3, CCND2, CCNG2, CCNI, CCNL1, CCPG1, CCS, CCSER2, CCT2, CD14, CD163, CD164, CD180, CD2, CD200, CD24, CD244, CD247, CD248, CD274, CD2AP, CD302, CD34, CD3G, CD44, CD52, CD53, CD68, CD74, CD83, CD84, CD86, CD9, CD96, CDC14A, CDC37L1, CDC42EP3, CDC42EP5, CDCA2, CDCA3, CDCA5, CDCP1, CDH1, CDH11, CDH5, CDK1, CDK17, CDK5RAP2, CDKN1A, CDKN1C, CDKN2AIP, CDO1, CEBPD, CEMIP2, CENPF, CENPK, CENPN, CEP170, CEP19, CEP192, CEP295, CEP350, CEP55, CEP57, CEP83, CEP85L, CFB, CFD, CFI, CHCHD5, CHD1, CHD9, CHI3L1, CHL1, CHMP2A, CHN2, CIAO2B, CIAPIN1, CIB1, CIDEA, CIMIP4, CIT, CKAP2, CKAP2L, CKAP4, CKAP5, CKS2, CLCA2, CLDN1, CLDN10, CLDN3, CLDN4, CLDN7, CLEC10A, CLEC14A, CLEC1A, CLEC3B, CLEC5A, CLIC1, CLIC2, CLIC4, CLINT1, CLIP1, CLK1, CLK4, CLSPN, CLTC, CMYA5, CNIH4, CNKSR3, CNN1, CNN3, CNOT6L, CNPY2, CNTRL, COBL, COBLL1, COCH, COL12A1, COL16A1, COL17A1, COL4A1, COL5A3, COL6A1, COL8A1, COLEC12, COMTD1, COPS2, COQ10B, CORO1A, CORO1C, COX4I2, COX5B, CPAP, CPD, CPM, CPXM1, CRABP1, CREB3L2, CREBRF, CRLF2, CRLF3, CRTAM, CRYAB, CRYBB1, CRYBG1, CSF1, CSF1R, CSF2RB, CSF3, CSN1S1, CSN2, CSN3, CSRP2, CST3, CST6, CTCF, CTNNA1, CTNNB1, CTR9, CTSB, CTSC, CTSH, CTSK, CTSS, CTSW, CTSZ, CTTNBP2NL, CUX1, CXADR, CXCL1, CXCL14, CXCL16, CXCL9, CXCR4, CXXC5, CYBA, CYBB, CYFIP1, CYP1A1, CYP27A1, CYP4V2, CYSLTR1, CYTIP, CZIB, DAAM1, DAB2, DAPK1, DARS1, DCBLD2, DCDC2, DCN, DDAH2, DDIT3, DDX18, DDX24, DDX46, DDX5, DDX55, DEK, DENND2C, DENND4A, DENND5B, DEPDC1, DEPP1, DERL3, DES, DESI2, DHRS7, DIAPH1, DIAPH3, DIPK1A, DKC1, DLGAP4, DLGAP5, DLK1, DLX5, DMXL1, DNAJB4, DNAJB9, DNAJC12, DNAJC2, DNAJC21, DNAJC9, DNASE1L3, DNASE2, DNPH1, DNTTIP2, DOCK10, DOCK7, DOCK8, DOCK9, DOT1L, DPM3, DPP4, DPYSL3, DSE, DSEL, DSG2, DSG3, DSP, DST, DTWD1, DTX3L, DTYMK, DUSP1, DUSP4, DUSP6, DYNC1LI2, DYRK3, DZIP1, EAPP, ECM1, ECT2, EDNRB, EEA1, EEF1D, EFEMP1, EFNB2, EFR3A, EGFR, EGR1, EHBP1, EHD4, EHF, EIF1AX, EIF1B, EIF2AK2, EIF2AK4, EIF2S1, EIF3I, EIF4A1, EIF4A2, EIF4G2, EIF5, EIF5B, ELF1, ELF2, ELF5, EMB, EMCN, EMILIN2, EML4, EMP1, EMP2, EMP3, ENC1, ENDOD1, ENG, ENPP2, EPAS1, EPB41L2, EPM2AIP1, EPN2, EPS8, ERBB3, ERCC6L, ERG, ERICH1, ERICH3, ERLEC1, ERO1A, ESCO1, ESCO2, ESF1, ESM1, ETFB, ETS1, ETS2, EVA1C, EVI2A, EVI2B, EXO5, EXOSC10, EXOSC4, EXPH5, EYA3, EZR, F2R, F3, F8, FABP3, FABP4, FABP7, FAM107B, FAM111B, FAM135A, FAM177A1, FAM204A, FAM234B, FASLG, FASN, FAT1, FBL, FBLN1, FBN1, FBXO30, FBXO5, FCER1G, FCGR1A, FERMT1, FERMT2, FERMT3, FEZ2, FGD4, FGD6, FGF7, FGFBP1, FGFR1, FGFR2, FGL1, FGL2, FH, FIBP, FILIP1, FILIP1L, FIS1, FKBP11, FKBP5, FKBP7, FLNA, FLNB, FLT1, FMNL2, FN1, FNBP1, FNDC3A, FNDC3B, FNIP1, FOLR2, FOS, FOSB, FOSL2, FOXO1, FRMD3, FRMD4B, FST, FSTL1, FUBP1, FUS, FYB1, FYN, FYRD1, FZD10, FZD4, G3BP2, GABARAPL1, GADD45A, GADD45B, GAL, GALNT1, GALNT3, GAS2L3, GASK1B, GATA3, GBE1, GCC2, GCH1, GDF15, GEM, GFRA2, GGT1, GHR, GJA1, GJC1, GLA, GLDN, GLIPR1, GLS, GLT8D2, GMFG, GMPS, GNG11, GNG8, GNL2, GNL3, GNPDA1, GNPTAB, GNPTG, GNS, GOLGA2, GOLGA4, GOLGB1, GOLIM4, GPAM, GPAT3, GPATCH4, GPBAR1, GPCPD1, GPIHBP1, GPNMB, GPR171, GPR18, GPR4, GPR65, GPX1, GPX3, GPX8, GRB2, GRN, GRTP1, GSK3B, GSN, GSPT1, GSPT2, GSTM5, GSTP1, GTPBP4, GUCY1A1, GUCY1B1, H1-0, H1-10, H1-2, H1-3, H1-5, H2AC20, H2AC7, H2AJ, H2AZ2, H2BC18, HAGH, HAS3, HBEGF, HBP1, HCLS1, HCST, HDAC1, HDLBP, HEATR6, HEBP2, HEG1, HELLS, HEPACAM2, HERC1, HERC6, HEXA, HHEX, HIF1A, HIGD1B, HINT2, HIPK3, HJURP, HLA-DMA, HLA-DRB1, HMGXB3, HMOX1, HNRNPAB, HOMER1, HOOK3, HP1BP3, HPF1, HPS5, HSD17B11, HSDL2, HSP90AA1, HSPA1B, HSPA4L, HSPA6, HSPA9, HSPB1, HSPB8, HSPD1, HSPH1, HTATIP2, HTRA1, HYCC1, IBTK, ICAM1, ID4, IER3, IER5L, IFI30, IFI44L, IFI6, IFIH1, IFIT1, IFIT2, IFIT3, IFNAR1, IFNAR2, IFNGR1, IFNGR2, IFRD1, IFT20, IFT57, IFT74, IFT81, IGF1, IGF2, IGFBP3, IGFBP4, IGFBP5, IGFBP6, IGFBP7, IGSF10, IGSF5, IKBIP, IL10RB, IL17B, IL17RC, IL18, IL18BP, IL1R1, IL1R2, IL1RAP, IL2RG, IL6, IL6ST, IL7R, ING2, INPP4B, INPP5D, INPP5F, IPCEF1, IQGAP1, IQGAP2, IRF1, IRF2, IRF2BP2, IRF7, IRX2, ISCA1, ISG15, ISOC1, ITGA1, ITGA2, ITGA4, ITGA6, ITGAV, ITGB1, ITGB6, ITGB7, ITGB8, ITIH5, ITM2B, ITPKB, ITPR1, ITPR2, ITPRID2, ITSN1, IVNS1ABP, JAG1, JAG2, JAK1, JAML, JCHAIN, JMJD1C, JMY, JPH1, JPT1, JUN, JUNB, JUND, KAT6B, KCNJ8, KCNK1, KCTD12, KCTD14, KDM7A, KDR, KIF11, KIF13B, KIF15, KIF18A, KIF20B, KIF22, KIF23, KIF27, KIF2C, KIF4A, KIF5B, KIT, KITLG, KLF10, KLF11, KLF13, KLF3, KLF5, KLF6, KLHL23, KLHL4, KLRK1, KMT2A, KMT2E, KMT5A, KNL1, KRAS, KRCC1, KRR1, KRT14, KRT15, KRT17, KRT7, KRT8, KRTCAP2, KRTCAP3, KTN1, LACTB, LALBA, LAMA3, LAMA4, LAMB1, LAMB3, LAMC1, LAMC2, LAMP1, LAMP2, LAPTM4A, LAPTM5, LBR, LCP1, LEPROTL1, LGALS1, LGALS3, LGMN, LIFR, LIMA1, LIMCH1, LIMS1, LIPA, LMAN2, LMNA, LMNB1, LMO7, LMOD1, LOC102723407, LONRF1, LOX, LOXL1, LPCAT2, LPIN2, LRBA, LRP6, LRRC17, LRRC32, LRRC8C, LRRFIP1, LSR, LTA4H, LTF, LUM, LUZP1, LY75, LY96, LYN, LYSMD3, LYST, LYVE1, M6PR, MACC1, MACO1, MAGED2, MALSU1, MAN1A1, MAN1A2, MAN2B1, MAOA, MAP1A, MAP1B, MAP1LC3A, MAP1LC3B, MAP7, MAP9, MAPRE2, MARCKS, MARVELD2, MARVELD3, MAST4, MAT2A, MAT2B, MATN2, MBNL2, MCL1, MCM10, MCM3AP, MCM4, MCM7, MCTP1, MCUB, MDFIC, MDH1, MDK, ME2, MED13, MED13L, MED7, MEDAG, MEF2A, MEF2C, MEOX1, MEOX2, MET, METRNL, MFAP4, MFAP5, MFGE8, MFSD1, MGAT2, MGAT5, MGP, MGST2, MGST3, MIA, MIF, MILR1, MINDY3, MIS18BP1, MITF, MKI67, MLF1, MLLT10, MME, MMP12, MMP14, MMP2, MMP3, MMRN1, MND1, MOSPD2, MPHOSPH10, MPP1, MPZL2, MRAS, MRC1, MRPL14, MRPL23, MRTFB, MSH6, MSMO1, MSN, MSR1, MT1A, MT3, MTDH, MTPN, MTSS1, MUCL1, MUSTN1, MVP, MX1, MXI1, MXRA5, MXRA8, MYC, MYCBP2, MYH10, MYH11, MYH9, MYL6B, MYLIP, MYLK, MYO10, MYO1B, MYO1E, MYO5A, MYO6, MYO9A, MYOF, MZB1, N4BP2, NAA25, NAAA, NAB1, NAIP, NANS, NAPSA, NASP, NAV2, NBEAL1, NCAPD3, NCAPG, NCBP3, NCF1, NCF2, NCF4, NCKAP1, NCKAP1L, NCOR1, NDC80, NDFIP1, NDFIP2, NDRG1, NDUFA11, NDUFA13, NDUFA5, NDUFA9, NDUFB10, NDUFB4, NDUFB7, NDUFB8, NDUFB9, NDUFC2, NDUFS2, NDUFS8, NEDD4, NEDD9, NET1, NEXN, NFAT5, NFE2L2, NFIX, NFKB1, NFKBIA, NFKBIZ, NGF, NIBAN1, NID1, NID2, NIFK, NIPAL1, NME2, NOC3L, NOL3, NOLC1, NOSTRIN, NPC2, NQO2, NR2F2, NR3C1, NR4A2, NRDC, NRG1, NRP1, NSD3, NSRP1, NT5C, NT5DC2, NT5E, NTS, NUB1, NUCB1, NUCB2, NUDT15, NUDT22, NUDT4B, NUF2, NUFIP2, NUP58, NUP98, NUPR1, NUSAP1, OAT, OAZ1, OCIAD1, OCLN, ODAM, OGA, OGFRL1, OGN, OLFML3, OS9, OSBPL6, OSMR, OSTF1, OSTM1, P3H1, P4HA2, PABPC1, PABPN1, PACS1, PACSIN2, PAF1, PAFAH1B3, PAK1IP1, PAK2, PALM2AKAP2, PALMD, PAM, PARD6B, PARD6G, PARM1, PARP1, PARP14, PARP9, PATJ, PCDH18, PCDH7, PCNA, PCNT, PCOLCE, PDCD4, PDCD6IP, PDE4A, PDE5A, PDE8A, PDE9A, PDGFRA, PDGFRB, PDHB, PDIA3, PDK4, PDLIM4, PDPN, PEAK1, PECAM1, PEPD, PERP, PFKFB3, PGLYRP1, PGM2, PHACTR2, PHAX, PHF11, PHF20, PHF20L1, PHGDH, PHLDA1, PHLDB2, PIAS2, PIGR, PIK3AP1, PIK3C2A, PIK3R1, PIK3R3, PIKFYVE, PIN4, PIP4K2A, PITPNB, PKDCC, PKIB, PKM, PKP4, PLA2G4A, PLA2R1, PLAC9, PLAT, PLAUR, PLBD1, PLCB1, PLCB4, PLCL2, PLD4, PLEC, PLEK, PLEKHA1, PLEKHO1, PLIN2, PLK2, PLK3, PLK4, PLS1, PLS3, PLSCR2, PLSCR4, PLTP, PLVAP, PLXDC2, PMEPA1, PMP22, PNN, POLA1, POLD3, POLR1F, POLR1G, POLR2F, POSTN, PPAN, PPFIBP1, PPIB, PPP1R12A, PPP1R14A, PPP1R15A, PPP1R15B, PPP1R7, PPP2R3A, PPP2R5A, PQBP1, PRC1, PRDM1, PRDX4, PRDX5, PREX2, PRIM1, PRKAR1A, PRKAR2A, PRKAR2B, PRKCH, PRLR, PROS1, PROX1, PRP4K, PRPF38B, PRPF40A, PRR14L, PRRX1, PRSS22, PRSS23, PRXL2A, PSAP, PSD3, PSMA7, PSMB1, PSMB10, PSMB9, PSMC5, PSMD12, PSMD2, PSMD4, PSMD7, PSMD8, PSME2, PSMG4, PTEN, PTGER4, PTGR3, PTGS2, PTN, PTPDC1, PTPN12, PTPN14, PTPN2, PTPN22, PTPN6, PTPRB, PTPRC, PTPRCAP, PTPRE, PTPRJ, PTPRK, PTPRM, PTPRZ1, PTRH2, PTTG1IP, PUM3, PURA, PUS7, PYCARD, QKI, RAB11A, RAB11FIP1, RAB14, RAB21, RAB25, RAB27A, RAB2A, RAB32, RAB38, RAB8B, RABAC1, RACGAP1, RAD21, RAD50, RAI14, RALA, RALB, RALBP1, RALGAPA1, RALGAPA2, RANBP1, RAP1A, RAP1B, RAPGEF2, RAPGEF5, RAPGEF6, RARRES1, RARRES2, RASA1, RASEF, RASGEF1A, RASGEF1B, RASGRP3, RASL11A, RASSF8, RASSF9, RB1CC1, RBBP6, RBL1, RBM25, RBP1, RBP4, RBPJ, RCAN1, RCC2, RCOR1, RDX, REC8, RECK, REEP3, REEP5, REL, RELN, RENBP, REV3L, REXO2, RFC3, RFC4, RGL1, RGS1, RGS10, RGS16, RGS2, RGS5, RGS6, RHOB, RHOBTB3, RHOJ, RIF1, RIN3, RMP64, RNASEH2A, RNASEK, RNASET2, RND1, RND3, RNF125, RNF181, RNF213, RNMT, ROBO2, ROBO4, ROCK2, RORA, RPF2, RPP21, RPP38, RPS5, RPS6KA3, RRAS, RRAS2, RRM1, RRP15, RRP1B, RRP8, RRP9, RRS1, RSBN1L, RTF1, RTN3, RTN4, S100A10, S100A11, S100A13, S100A2, S100A4, S100A8, S100A9, S1PR1, SACS, SAMD9, SAMHD1, SAMSN1, SAP18, SAT1, SATB1, SBDS, SCGB2A2, SCIN, SCLT1, SCPEP1, SDAD1, SDC2, SDCBP, SDCCAG8, SDF4, SDS, SEC14L1, SEC62, SELE, SELENOP, SELP, SEMA3A, SEMA3D, SEMA3F, SEMA4D, SEMA6A, SEPTIN10, SEPTIN11, SEPTIN4, SEPTIN7, SERBP1, SERINC3, SERPINA5, SERPINB1, SERPINB12, SERPINE1, SERPINE2, SERPINF1, SERPINH1, SESN3, SF3B1, SF3B2, SF3B6, SFN, SFPQ, SFRP1, SFRP2, SGK1, SGO1, SGO2, SGPL1, SH2D4A, SH3GLB1, SH3PXD2B, SHB, SHCBP1, SHTN1, SIK1, SIRT1, SIVA1, SKAP2, SKIC3, SLC15A3, SLC16A11, SLC16A7, SLC20A1, SLC25A28, SLC25A4, SLC26A2, SLC2A1, SLC38A2, SLC39A6, SLC39A8, SLC3A2, SLC40A1, SLC44A4, SLC4A7, SLC6A14, SLC7A11, SLK, SLTM, SMAP1, SMAP2, SMARCA1, SMARCA2, SMARCA5, SMARCC1, SMARCD3, SMC1A, SMC2, SMC3, SMC4, SMC5, SMC6, SMCHD1, SMOC2, SNAPC1, SNRPD1, SNRPF, SNTB2, SNX16, SNX18, SNX2, SNX3, SOAT1, SOCS5, SOD1, SOD2, SON, SORL1, SOX4, SP110, SPAG1, SPAG5, SPAG9, SPARC, SPARCL1, SPATA13, SPATS2L, SPC24, SPC25, SPCS2, SPDL1, SPEN, SPHKAP, SPINT2, SPP1, SPP2, SPPL2A, SPRED1, SPRY1, SPTLC2, SPTY2D1, SQSTM1, SREK1, SRGN, SRP54, SRPRA, SRRM2, SRSF11, SRSF3, SRSF6, SSH2, SSR3, SSR4, SSX2IP, ST3GAL6, ST8SIA4, STAG2, STAP2, STARD13, STAT1, STAT3, STC1, STEAP1, STEAP4, STK17A, STK17B, STK26, STK38L, STK4, STMN2, STOM, STX11, STX7, STXBP1, SULF1, SULT1A1, SUZ12, SWAP70, SYAP1, SYNCRIP, SYNE1, SYNE2, SYNM, SYNPO, SYNPO2, SYTL2, SYTL3, TACC1, TAF10, TAF4B, TAGLN, TANK, TAOK3, TARS1, TAX1BP1, TBC1D12, TBC1D15, TBC1D4, TBC1D9, TBX3, TC2N, TCF4, TCIM, TCN1, TCP11L2, TEAD4, TEC, TENT4B, TENT5A, TET2, TF, TFAP2B, TFEC, TFPI, TFPI2, TGFB1, TGFB2, TGFBI, TGFBR3, TGIF1, TGS1, THBS1, THBS2, THBS4, THUMPD1, TIMD4, TIMP2, TIMP3, TINAGL1, TIPARP, TIPE3, TJP1, TJP2, TKT, TLE1, TLN1, TLR3, TLR4, TLR6, TM4SF1, TM4SF5, TM9SF3, TMBIM4, TMBIM6, TMED4, TMEM123, TMEM131L, TMEM154, TMEM171, TMEM176B, TMEM208, TMEM254, TMEM47, TMEM50B, TMEM59, TMEM61, TMEM87A, TMF1, TMOD2, TMOD3, TMPO, TMPRSS2, TMTC1, TNFAIP3, TNFAIP6, TNFAIP8, TNFRSF1B, TNFRSF6B, TNFRSF9, TNFSF10, TNFSF13B, TNFSF8, TNIK, TNNI3, TNS4, TOB1, TOP1, TOP2A, TOX, TOX3, TOX4, TP53BP2, TPM2, TPR, TRAF5, TRAF6, TRAPPC5, TRB, TRDN, TRIM59, TRPC1, TRPC4, TRPC6, TRPV2, TSC22D2, TSPAN13, TSPAN5, TSR1, TST, TTF2, TTI2, TTK, TTR, TUBA1B, TUBA4A, TUBB2B, TUBB4B, TUBB6, TUT4, TUT7, TVP23A, TWF1, TWIST1, TXLNA, TXN, TXNDC5, TXNIP, TXNL1, TXNRD1, TYROBP, U2AF1, UACA, UAP1, UBA2, UBA5, UBB, UBE2A, UBE2B, UBE2S, UBL4A, UBN1, UBTD2, UBXN1, UBXN4, UCHL3, UCP2, UFL1, UGCG, UHRF1, UHRF2, UMPS, UPF3B, UPP1, URI1, USE1, USH1C, USHBP1, USP1, USP12, USP36, USP46, USP53, USP8, UTP3, UTP4, UTRN, UXT, VASP, VAV3, VCAN, VCF1, VCL, VEGFA, VGLL4, VIM, VKORC1, VNN1, VPREB3, VPS13C, VPS26A, VPS36, VRK1, VRK2, VSTM4, VTI1B, VWF, WASF3, WASL, WBP4, WDFY3, WDR33, WDR43, WDR44, WDR47, WFDC1, WFDC2, WLS, WNK1, WRN, WSB1, WWC1, WWC2, WWP1, WWTR1, XBP1, XDH, XPO1, XRN2, YES1, YOD1, YWHAG, ZBTB1, ZBTB10, ZBTB38, ZBTB7A, ZC3H12C, ZC3HAV1, ZCCHC14, ZDHHC20, ZEB1, ZEB2, ZFAND5, ZFHX4, ZFP36L1, ZFP91, ZMYM1, ZNF593, ZNF608, ZNF609, ZNF622, ZNRD2, ZRANB1

Column: 41421_2025_848_MOESM2_ESM.xlsx-Dataset_S6-Basal_myoepithelial_cell
Genes (8): CXCL14, KRT14, KRT17, KRT5, MYH11, PDK4, TIPARP, TPM2

Column: 41421_2025_848_MOESM2_ESM.xlsx-Dataset_S6-PTPRC_myoepithelial_cell
Genes (10): CTSW, CXCL14, KRT14, KRT17, KRT5, MYH11, PIK3R1, PTPRC, SRGN, TPM2

Column: 41421_2025_848_MOESM2_ESM.xlsx-Dataset_S6-LunSecP
Genes (8): ALDH1A3, ELF5, KRT15, KRT7, LY96, S100A9, SLC6A14, TPM1

Column: 41421_2025_848_MOESM2_ESM.xlsx-Dataset_S6-Luminal_progenitor
Genes (5): ALDH1A3, KRT18, KRT7, KRT8, PECAM1

Column: 41421_2025_848_MOESM2_ESM.xlsx-Dataset_S6-LumHR
Genes (5): ESR1, GHR, KRT7, KRT8, PRLR

Column: 41421_2025_848_MOESM2_ESM.xlsx-Dataset_S6-Endothelial_cell
Genes (11): ACKR1, CD36, CDH5, ENG, FABP4, FABP5, PECAM1, SGK1, SPARC, SPARCL1, TM4SF1

Column: 41421_2025_848_MOESM2_ESM.xlsx-Dataset_S6-Lymphatic_endothelial_cell
Genes (6): APLP2, APOLD1, LYVE1, MMRN1, NFAT5, PROX1

Column: 41421_2025_848_MOESM2_ESM.xlsx-Dataset_S6-Fibroblast
Genes (7): AEBP1, CLEC3B, GSN, LUM, MMP2, RARRES2, TIMP2

Column: 41421_2025_848_MOESM2_ESM.xlsx-Dataset_S6-Pericyte_cell
Genes (12): ABCC9, ADAMTS4, CALD1, DLC1, EDNRB, GPR4, IL6, KCNJ8, RGS5, SPARCL1, TRDN, ZEB2

Column: 41421_2025_848_MOESM2_ESM.xlsx-Dataset_S6-Natural_killer_cell_and_T_cell
Genes (5): CD2, CD96, CDC14A, CTSW, PTPRC

Column: 41421_2025_848_MOESM2_ESM.xlsx-Dataset_S7-Gene
Genes (125): ABCD3, ABI3BP, ADIRF, AGL, AIF1, ALDH1A3, ANXA1, APOE, AREG, ARHGAP32, ATAD5, ATP1B1, BASP1, BRCA1, BRCA2, C1QA, C1QB, C1QC, CAPG, CCDC68, CD2, CD44, CD68, CD74, CD96, CDCA2, CDH1, CEP55, CHL1, CIMIP4, CKS2, CLIC1, CLSPN, COCH, CORO1A, CRYAB, CSF1R, CTSB, CTSW, CTSZ, CTTNBP2NL, CXCL14, CXXC5, CYBA, DAAM1, DIAPH3, DNAJC9, DOCK10, ERICH3, ESM1, EVA1C, F3, FAT1, FGFR1, FNBP1, GLDN, HELLS, IFT74, IL17B, IL18, IL18BP, IRF1, ITGB6, KIF15, KIF20B, KIF27, KIF2C, KRT15, KRT7, KRT8, LCP1, LGMN, LIMA1, LMNA, LMNB1, LTF, MACC1, MCM4, MCM7, MET, MGP, MIS18BP1, MME, NAPSA, NCAPG, NCF2, NT5C, NUF2, PDLIM4, PKDCC, PLAT, PRXL2A, PSMB10, PSMB9, RACGAP1, RND3, ROBO2, S100A2, SCIN, SELP, SERPINB12, SFRP1, SGO1, SLC15A3, SLC16A11, SLC44A4, SMC2, SMOC2, SOX4, TBX3, TCIM, TFAP2B, TGFB2, TGIF1, THBS1, TNFAIP3, TNFRSF1B, TNFRSF6B, TST, TUBB2B, TYROBP, UHRF1, VCAN, WFDC2, WLS

Column: 41421_2025_848_MOESM2_ESM.xlsx-Dataset_S9-TF
Genes (129): ARID3A, ATF2, ATF3, ATF4, ATF6, BACH1, BACH2, BCLAF1, BHLHE40, BPTF, CEBPD, CEBPG, CREB1, CREB3, CREB3L1, CREB3L2, CREBZF, CREM, CSNK2B, CTCF, CUX1, DBP, DDIT3, E2F3, E2F6, EGR1, ELF1, ELF2, ELF3, ELF4, ELK4, EP300, ETS1, ETS2, ETV2, ETV3, ETV6, FOS, FOSB, FOSL1, FOSL2, FOXJ3, FOXK2, FOXN2, FOXO1, FOXP1, GABPB1, GRHL2, GTF2B, HDAC2, HIVEP2, IRF1, IRF3, IRF7, IRF9, JUN, JUNB, JUND, KDM5A, KDM5B, KLF13, KLF3, KLF5, LTF, MAX, MEF2A, MGA, MTA3, MYB, MYC, NFE2L1, NFE2L2, NFE2L3, NFIX, NFKB1, NFKB2, NFYB, NR1D2, NR2C1, NR3C1, PHF8, PICK1, PKNOX1, PML, POLR2A, POLR3A, POU2F1, PPARD, PPARG, PRDM1, PRDM4, RAD21, RARA, RARG, RBBP5, RCOR1, REL, RELA, RFX7, SF1, SIN3A, SMARCA4, SMARCC1, SOX10, SOX4, SOX6, SP1, SREBF2, STAT1, STAT2, STAT3, STAT5B, STAT6, SUZ12, TAF1, TAF7, TBL1XR1, TBX3, TEAD4, TFAP2A, TGIF1, THAP1, UBTF, USF2, XBP1, ZBTB17, ZBTB33, ZBTB7A, ZNF143
